Paper: PMC6761857
Gene lists read by software from the paper's tables and supplementary files (Rummagene). Names were converted to human gene symbols, whatever the organism studied; row order is not kept.

Column: Table_8.xlsx-Sheet2-Unnamed_3
Caption: with five genetically differentiated regions between Sudanese packing and racing camels (Table 4 and **Supplementary Table S8**)  Click here for additional data file
Genes (10): WDR7, MTRF1, DLG1, NAA16, CRLF1, ATF7IP2, KLHL26, CRTC1, TMEM59L, UBA52

Column: Table_7.xlsx-combined_Sudan-Unnamed_3
Caption: and 161 regions in all Sudanese, packing, and racing camels, respectively (Table 4 and **Supplementary Table S7**)  Click here for additional data file
Genes (114): ARID4B, CSDC2, PRIM1, RPTOR, MYO3B, CMIP, GXYLT1, KCNMB2, FYB1, KIF5B, ALMS1, CWC25, MTHFD1L, REPS2, ADAM30, HJURP, FCRL1, RNF122, ESRRG, RANBP10, DNAH11, LMBR1L, DHH, FBXL13, EDN1, CTNNA1, SPACA5, SPIRE1, USP46, TSNAXIP1, REG4, BHLHE40, SHC4, MROH2A, C9, PMM1, ZNF567, ADCY1, DHRS9, CACNA2D1, CX3CR1, MFSD2A, PICALM, GPAT4, SVOPL, KANSL1, SSTR5, MPC2, GPR39, RUNX2, NPAS3, METRNL, TRPS1, HEATR6, EPC1, LMX1A, SCP2, KLC4, SRSF1, IL6R, CUL7, CCDC39, ADAM10, TDRD10, PGBD2, S100Z, PIBF1, ANK1, MYO18A, NKX6-3, ATP6V0A4, NTN4, TRPM6, SP4, LASP1, ABRAXAS2, CRHBP, GCSAM, DUSP26, SUGCT, C1QTNF8, SNU13, RORB, WDR35, PTGES3, SLC6A11, DLG2, FAM185A, SLC25A46, MRPL2, CENPT, XRCC6, ESF1, CCR8, ZNF630, NACA, NCKAP5, MINDY2, SLC9C1, OXGR1, AHI1, SHE, ABCB11, ADCY10, DESI1, LRRC58, NOTCH2, EID1, ZRANB1, MAPT, RAB14, NDUFAF5, RPL23, POLA1

Column: Table_7.xlsx-Packing_camels-Gene_ID
Caption: and 161 regions in all Sudanese, packing, and racing camels, respectively (Table 4 and **Supplementary Table S7**)  Click here for additional data file
Genes (121): SUGCT, C9, PIBF1, METRNL, SLC9C1, PQBP1, ANK1, EPSTI1, NACA, SHE, AFG2A, RAB14, REG4, NPAS3, ADAM30, FCRL1, TSNAXIP1, SLC25A46, MROH2A, DESI1, REPS2, CCDC39, SPACA5, FYB1, EID1, NDUFB1, SYNPO2, CUL7, SPIRE1, DAB1, PGBD2, RPL23, MAPT, PMM1, PTGES3, SLC6A11, SLC35A2, KIF5B, CCSER2, RANBP10, NOTCH2, TRPS1, PICALM, ZRANB1, TIMM17B, KANSL1, GCSAM, CRHBP, BHLHE40, PAFAH1B2, LMBR1L, LRRC58, CACNA2D1, ARID4B, RORB, DHH, POLA1, EDN1, CENPT, MFSD2A, CPSF2, RPTOR, DNM3, PIM2, CWC25, ZNF567, MRPL2, PNPLA4, LMX1A, KCNMB2, SVOPL, GPR39, KLC4, NKX6-3, CMIP, HJURP, SHC4, DLG2, S100Z, METTL13, ABRAXAS2, CCR8, ATXN3, FBXL13, GXYLT1, NCKAP5, WDR35, CTNNA1, FAM185A, NTF3, C1QTNF8, MTHFD1L, SSTR5, ZNF630, CSDC2, MYO18A, PRIM1, SNU13, ATP6V0A4, RUNX2, AHI1, MPC2, ESRRG, ADAM10, USP46, EPC1, XRCC6, DPP10, MYO3B, IL6R, TDRD10, TRPM6, SCP2, KLHL2, ADCY1, ADCY10, MINDY2, LASP1, CX3CR1, ALMS1, GPAT4

Column: Table_7.xlsx-Racing_camels-Gene_ID
Caption: and 161 regions in all Sudanese, packing, and racing camels, respectively (Table 4 and **Supplementary Table S7**)  Click here for additional data file
Genes (215): MYO16, RPL23, IRS1, SLC9C1, ALMS1, ESRRG, IL6R, ESR1, CPLX1, ADCY1, SNX16, NDUFAF5, YRDC, PMM1, CTNNA1, VPS26A, SHE, C9, KIF5B, SELL, MTF1, NCKAP5, MFSD2A, PSEN2, POLA1, KCNMB2, COBL, PIBF1, TDRD10, CCDC39, RUNX2, MRPL13, KIAA1217, CKAP5, GXYLT1, ATP6V1B2, CENPT, METRNL, LZTS1, XRCC6, MINDY2, WDR35, TMEM164, REG4, NEO1, FBL, CPM, PCGF3, LRRC4C, COL14A1, YWHAQ, ZNF597, S100Z, MTCH1, TBCK, ZNF630, LEUTX, SDCCAG8, SLC6A11, MS4A15, CHSY1, ESF1, PPIL1, ASH1L, TSNAXIP1, SELE, CAAP1, SLC25A13, PLCL1, PLAA, PPFIA2, DNAH11, MRPL2, COQ8A, NPAS3, DLG2, ZNF408, FAR2, MYO3B, KLC4, AAK1, RNF122, CACNA2D1, TRPM6, DHH, NCF4, SPIRE1, ZRANB1, MOSPD2, DROSHA, TLL1, ADAM30, GPC6, AMZ2, CAPN9, MDM2, DESI1, FAM185A, NOTCH2, RFX3, NTN4, ARID4B, ANKEF1, SNRPA1, LASP1, MAPT, TXNDC12, SLC25A46, SHC4, DHRS9, CUL7, PICALM, SPACA5, LMX1A, PVALB, BHLHE40, RORB, DCLK1, PI16, TSTD2, POLR3A, FBXL13, PGBD2, C1QTNF8, SWT1, CWC25, FYB1, METTL18, EDN1, KIFAP3, RARS2, BPTF, RPS24, TEK, RBMS3, DUSP26, CRHBP, SUGCT, MS4A10, SSTR5, SNAP25, CDC42SE2, CSDC2, CDK8, GRM7, RAB14, PLCG2, RAPGEF6, PLEKHB1, OXGR1, TOPAZ1, CCDC73, ZNF140, SNU13, AIMP1, LMBR1L, TUSC3, NFAT5, VIRMA, REPS2, SORCS3, BTF3L4, ZNF567, ABCB11, SP4, XPA, NCBP1, ACVR1, SWAP70, CMIP, ZFHX3, GCSAM, DYRK1B, ERGIC2, MYO18A, MANEAL, CLNK, PCSK6, NACA, PRIM1, EPC1, KANSL1, ZNF891, RPTOR, SLC35A1, ADAM10, TBC1D8, PTGES3, IAH1, F2, GNA13, DICER1, ADAM17, KPNA2, SRGN, AUTS2, RANBP10, HEATR6, ZNF10, PTPRQ, ABRAXAS2, LRRC58, SOHLH2, TMEM64, MTHFD1L, SUPT3H, UBR4, SELENOS, HERC1, SCYL3, NAA60, TRPS1, EID1, RAB6A, AHI1
